Paper: PMC11641757
Gene lists read by software from the paper's tables and supplementary files (Rummagene). Names were converted to human gene symbols, whatever the organism studied; row order is not kept.

Column: ijms-25-12619.nxml-Table_1-Alternate_ID
Genes (18): ACP2, ADH1B, ALDH1A1, ATP2B1, ATP2B4, CRABP2, CTSA, KRT18, KRT8, LAMP2, MAN2B1, PRCP, RDH11, RDH14, RETSAT, SCPEP1, SLC2A1, TJP1
